Paper: PMC11788431
Source: Rummagene, which extracts columns of genes from supplementary tables. Genes are given as human symbols even where the study used another organism, and not in the table's order.

Column: 41467_2025_56632_MOESM4_ESM.xlsx-sgRNAs_sorted_vs_usorted-Symbol
Genes (69): ACER2, ADAM2, APPL1, ASB15, ATF6B, ATG3, BRS3, C1GALT1, CACYBP, CAPN11, CEP20, CLIC4, CNIH4, CNN2, CRIPTO, CTDSP2, DCANP1, DCUN1D5, DGKD, DOCK11, FGF20, FOXE3, FRZB, FUT3, GK2, GPR137, GPR143, H3C10, HIRA, HMGCL, HORMAD1, HOXC11, HRH1, IGDCC4, KLHL31, LAT, LRRC72, LTF, LZTR1, MANF, MMP9, NPIPA8, NR1H4, OR52M1, OXSR1, P2RY12, PHKG1, PNMA3, RBM17, REM1, RIPK1, SARNP, SEMA6D, SERPIND1, SLC6A5, SMIM15, SYT9, TAAR1, TLR2, TMEM80, TRIM62, TRMT61A, TRO, TSSK2, UNC50, USP14, ZBTB21, ZNF165, ZNF362

Column: 41467_2025_56632_MOESM8_ESM.xlsx-Figure_1-Unnamed_1
Genes (9): ATF6B, C1GALT1, DOCK11, FUT3, H3C10, HIRA, HMGCL, LAT, ZBTB21
